Paper: PMC8128874
Gene lists read by software from the paper's tables and supplementary files (Rummagene). Names were converted to human gene symbols, whatever the organism studied; row order is not kept.

Column: 41467_2021_22872_MOESM5_ESM.xlsx-UpRegulated-Supplementary_Data_2_Differentially_expressed_genes_Baseline_tumor_B_cell_vs_Health_donor_B_cell
Caption: DEGs across the baseline samples from five patients. We identified 6 downregulated genes and **2**  Supplementary Data 2
Genes (20): TCEA1 RCSD1 CD79B FCRLA FCRL2 SMIM14 RALGPS2 GDI2 MARCKS RPS27L PDLIM1 H4C3 AP3B1 MS4A1 ALOX5 CCND1 STMN1 VPREB3 WASF2 SMARCB1

Column: 41467_2021_22872_MOESM5_ESM.xlsx-DownRegulated-Supplementary_Table_2_Differentially_expressed_genes_Baseline_tumor_B_cell_vs_Health_donor_B_cell
Caption: DEGs across the baseline samples from five patients. We identified 6 downregulated genes and **2**  Supplementary Data 2
Genes (6): LAPTM5 DDIT4 PIK3IP1 FXYD5 SNX9 FTH1

Column: 41467_2021_22872_MOESM10_ESM.xlsx-Pre-treatment-Supplementary_Data_7_Significant_changes_NR_vs_R_in_ligand-receptor_based_cell-to-cell_interactions_in_pre-treatment_samples
Caption: vs. R in CD4 and CD8 T-cell subsets at pre- and post-treatment (Supplementary Data **7**)  Supplementary Data 7
Genes (130): COL4A3 IL15 CD40LG FST ICAM1 CALR S100A9 TNFSF10 GDF11 HGF TNF LGALS9 MFNG SEMA4A PRSS23 IGFBP4 PSEN1 FGF13 HLA-E APP ADAM17 SPON2 GSTP1 FASLG HLA-B LTB VCAM1 CD70 GPI GNAS CD55 IL7 ANXA1 PSAP BTLA PF4 ICAM4 ADAM15 TCTN1 LAMC1 SERPINA1 F13A1 LAMA5 NAMPT SELPLG HRAS RNASE2 HP LGALS3BP P4HB CD14 COL6A2 CD80 COL4A4 SPINT1 NRG1 HSP90B1 ICOSLG NCAM1 VIM ARF1 TNFSF14 GZMB LRPAP1 CXCL8 CD86 NUCB2 CALM1 COL18A1 F8 PDAP1 TGFB2 CCL3L1 VCAN ADAM9 HSPA1A LIN7C HLA-A COL1A1 ICAM2 PLAT IL1B TNFSF12 DUSP18 BMP3 B2M LTA SEMA4C PTGS2 VEGFA SEMA4D IL16 BMP7 PKM IL18 CFH IL6 PODXL2 QDPR TNFSF9 HLA-DRB1 LYZ ADAM28 TIMP1 CALM3 UBA52 LY86 DLL1 HLA-C EBI3 EFNA4 CALM2 FGF9 MDK S100A8 IL23A COL4A2 HBEGF CCL5 GNAI2 TNFRSF14 NID1 ICAM3 TNFSF13B TIMP2 WNT3 ALOX5AP TGFB1 PNOC RPS19

Column: 41467_2021_22872_MOESM10_ESM.xlsx-Pre-treatment-Unnamed_1
Caption: vs. R in CD4 and CD8 T-cell subsets at pre- and post-treatment (Supplementary Data **7**)  Supplementary Data 7
Genes (131): GPR162 S1PR4 OPRL1 CR1 CD74 TNFRSF25 LILRB1 ICOS SORT1 ENG TLR2 LDLR ALOX5 TFRC KLRC2 BTLA CCR1 CD9 TGFBR1 ITGA6 FAS S1PR1 IL6R ASGR1 ERBB2 CD44 TLR1 CELSR1 CD27 ABCA1 IL6ST LRP1 CD180 CD93 IL18RAP SELL KIR3DL2 CD247 FGFR1 PGRMC1 PLXND1 CTLA4 IL12RB1 KCNN4 DYSF ITGB2 BMPR2 TRAF2 KIR2DL3 ADCY7 TNFRSF14 CD3D C5AR1 CD36 NOTCH1 HAVCR2 ERAP1 LILRB2 LILRA3 IL27RA CD4 ST14 TMEM67 AMFR TNFRSF13B ACVR2A KCNQ1 CD28 ITGB1 NOTCH2 FPR2 ESAM HLA-F KLRD1 CD82 ADGRE2 TLR7 TNFRSF21 APLP2 TNFRSF10D EPHA4 RPSA ITGA5 CD63 PLD2 IL2RG KCNA3 PTPRA TLR4 FPR1 TNFRSF10B CD79A CANX PLXNB2 CD40 CD3G FZD8 ITGA4 TMEM222 PROCR ITGB7 IGF2R CXCR3 CD48 TRAF3 ITGAL ITGAM PDGFRB INSR TNFRSF1B F2R TNFRSF10A SORL1 TNFRSF1A ADRB2 LTBR RYK CD72 TNFRSF13C TNFRSF17 SLC16A4 S1PR5 CD151 TGFBR2 IL18R1 ITGA2B TGFBR3 IL7R CXCR4 IL2RA KLRC1

Column: 41467_2021_22872_MOESM10_ESM.xlsx-Post-treatment-Supplementary_Table_7_Significant_changes_NR_vs_R_in_ligand-receptor_based_cell-to-cell_interactions_in_post-treatment_samples
Caption: vs. R in CD4 and CD8 T-cell subsets at pre- and post-treatment (Supplementary Data **7**)  Supplementary Data 7
Genes (95): HLA-C THBS1 MDK VIM CD40LG TNFSF12 CCL3L1 MFNG C1QA CD70 NRG1 QDPR TGFB1 HBEGF HLA-DRB1 CALM3 CALM2 GAS6 CALM1 ICAM4 HLA-E PSAP PKM CCL3 HLA-A VEGFA ADAM9 CTHRC1 COL6A2 CD86 GPI HMGB1 PF4 HGF ICOSLG ANXA1 ICAM1 HLA-B TIMP2 GNAS B2M DUSP18 PSEN1 HSPA1A PDCD1LG2 CD55 PRSS23 CCL4 PTDSS1 GNAI2 HP FASLG TNFSF8 CCL28 LYZ S100A9 TIMP1 PTMA LGALS9 GSTP1 POMC HSP90B1 NAMPT MFGE8 GZMB UBA52 RPS19 CXCL8 SPON2 NCAM1 ALOX5AP ADAM17 F8 ADAM15 NUCB2 LTB CCL3L3 VCAN ICAM3 LRPAP1 CALR IFNG F13A1 TNF HRAS CCL5 LGALS3BP IL18 ICAM2 S100A8 APP CD14 NID1 IL16 SELPLG

Column: 41467_2021_22872_MOESM10_ESM.xlsx-Post-treatment-Unnamed_1
Caption: vs. R in CD4 and CD8 T-cell subsets at pre- and post-treatment (Supplementary Data **7**)  Supplementary Data 7
Genes (109): NOTCH1 TLR2 ITGB2 KLRD1 HLA-F LILRB2 KLRC2 CELSR1 SORT1 ERAP1 IGF2R TNFRSF1B CD79A CD40 SELL CD44 TNFRSF1A CD28 LRP1 CANX KCNA3 VIPR1 TRAF3 CD82 CD4 IFNGR1 LILRB1 INSR FZD6 LILRA3 TLR4 KIR3DL2 ERBB2 CR1 PTGIR TGFBR2 ASGR1 TLR7 ITGB1 CD9 ITGA5 ADCY9 FAS PLPP6 ADGRE2 KIR2DL3 HAVCR2 CXCR3 ADCY7 JMJD6 NOTCH2 CD3G PDCD1 TNFRSF25 ITGA6 TMEM222 S1PR4 TGFBR1 F2R ITGA4 CD74 KIR3DL1 VANGL1 THBD PGRMC1 CCR3 FGFR1 PTPRA CCR1 CD47 MERTK CD48 HMMR TFRC CD247 KCNQ5 CD151 ITGAV MC1R LDLR C5AR1 AMFR PTGDR CCR5 KCNQ1 ASGR2 RPSA TLR1 ITGAL CD27 ITGAM CD3D KCNN4 ALOX5 ICOS S1PR5 CD93 TNFRSF8 TRAF2 CD63 FPR1 CTLA4 KLRC1 DYSF LTBR CXCR4 SORL1 IFNGR2 APLP2

Column: 41467_2021_22872_MOESM9_ESM.xlsx-Pt-B-Supplementary_Data_6_SC3_cluster_featured_markers_of_patient_B
Caption: control (Fig. 5f, top) and significantly extended mouse survival (Fig. 5f, bottom, Supplementary Data **6**)  Supplementary Data 6
Genes (1053): COX17 ELF1 SIVA1 UBE2I MEA1 IDH2 TRAF4 DEK CYBC1 NABP2 GSTP1 UFD1 PHGDH CD63 NSD2 FARSA EZR NDUFB7 BRK1 NUDT1 ARID5B RCSD1 TSTD1 GRAP KHDRBS1 ANP32E PSME2 ANKRD36 RPP25 NCAPH2 BST2 LGALS1 NPC2 PITHD1 SMC4 MYL12B PARP14 ICOSLG RPL39L LY9 NDUFC2 BANF1 MLF2 PSMB7 DDX46 GADD45GIP1 CBX1 PAFAH1B3 MEAF6 CD40 HPF1 PSMB3 RPA3 ROMO1 CDCA7L PPP1R14B ICAM2 SLIRP H2AZ2 SNRPA SUPT16H HSPD1 MYDGF NTAN1 MARCKSL1 POLR2E TAGLN2 PSMA3 ILKAP KREMEN2 CAPRIN1 PSMA1 AKR7A2 PSME1 PSMD4 UBE2B TUBB2B CD1C ATP5MC3 SUZ12 RABL6 SMARCE1 RBM23 CCT5 COX5B STMN1 UCP2 FKBP1A BUB3 LCMT1 CNPY3 POLE3 YWHAH TUBB4B NELFE ORC6 IFT25 ATF4 SF3A2 LBR NUSAP1 DYNC1I2 PRDM2 NDUFS3 GAPDH CAPNS1 PPP1CC SMS HDGF MIS18BP1 SSR4 MAD2L2 PSMB5 RUVBL2 PSMD9 EZH2 IRF1 UQCR10 DNAJC1 HNRNPAB HNRNPA2B1 HNRNPD NUP37 TEDC1 CDT1 PCNA COMMD4 CHCHD3 TAPBP ARPC5 NDUFS6 TMEM230 H4C3 MRPL21 UQCRQ LMNB1 HAX1 ADAM8 POLR2H TIMM10 RBBP4 FDPS UBL5 RAB25 TMPO CTSD MAP1B TENT5C U2AF1 TXNDC12 ANAPC11 ATP5MJ PSMA4 LTB TMBIM6 JMJD1C WDR54 DUSP1 NSMCE4A ARL6IP1 CCDC59 PNRC1 TCOF1 HSPE1 CLIC1 RSL1D1 NDUFS7 VAMP8 SNRPC VBP1 PFDN6 DNAJB6 RALY PMVK REPIN1 SIT1 HNRNPM SEC11A SMC3 CNDP2 BBC3 SEC61B FUS CORO1A CBX3 GINS2 FLOT1 CD70 COX5A MRPL20 CCDC50 SH2B2 YWHAQ CNPY2 NOL7 TCL1A RAB5IF PSMD14 MYLIP APIP CAST COX7A2 DAD1 TXNL1 MPST PHPT1 MDK CDKN2C TRIR POP7 IAH1 RAD51AP1 NDUFA9 PSMB1 EXOSC1 RTN3 SRSF9 GLO1 AATF SNX1 S100A10 DNAJA1 HSPA8 PSMC3 DDX11 TBCA RPS17 PLAAT4 AP1S2 KIF22 AP2S1 POLR2K GSDMD RNF145 STOML2 NUCKS1 SLC1A5 CD53 EIF4A3 HMGN3 CDC37 ARL16 MICOS13 MRPL12 DTD1 H2AZ1 FOXP1 DTYMK PSMD13 MTHFD1 IDI1 DNAJC15 MYO1G HLA-DMA AIM2 MANF HAUS1 CD9 HHEX ITM2C FMC1-LUC7L2 HERPUD1 E2F1 CD22 MPHOSPH9 ENY2 ARRDC3 SMARCA4 P4HB REL ALYREF RTF2 ZNHIT1 PSMD7 MDH2 SSNA1 OTUB1 NDUFA6 PTPRCAP NDUFB1 SUMO1 DDX21 NDUFB3 THOC6 ACAA2 SMC1A FAM89B PCBP2 SSR3 MT2A SGO1 DNMT1 RHNO1 CENPW CKLF PIM1 SRSF3 SNW1 PPIE PCBP1 SET SHKBP1 APOBEC3B CDCA4 PFKL PARP1 IMPDH2 MZB1 ZFP36L2 HLA-DRB5 PRIM1 IL2RG NDUFB4 NOSIP CHCHD2 KLF6 TPGS2 ACSF3 EIF5A AHSA1 DNAJC8 HDAC2 BAZ1B TMEM123 PIN1 AHNAK UBE2L6 ATP5PO HMGN1 MYL6B PSMC4 TUBA1B NDUFB10 SLBP TGIF1 ERP29 MRPL34 CSK ITGB7 WDR83OS NONO NUP210 DBN1 HSP90AB1 ISCA1 NOP10 DCXR ECI1 SMCHD1 POLD2 LRRFIP1 TMX1 DCAF7 CALM2 MAGOHB EVI2B PPM1K NXPH4 MRPS26 NSL1 HMGB1 JUND PSMC6 MRPL11 NAP1L4 NHP2 ESYT1 DDAH2 NDUFA11 SNRPB PAQR4 VDAC3 CLTA MCMBP PCLAF TLE5 NCBP2AS2 GPS1 C12orf75 ARL2 FKBP2 NR3C1 GPX4 HSPA9 ATP1B3 EMP3 PGAM1 CCND1 DDOST AAAS NDUFB9 NDUFV2 CAP1 HIF1A MRPS11 PPDPF GRN KDELR2 PTGES3 TRIAP1 OST4 SAE1 MCM5 DDX39A ADRM1 SUMO2 NDUFAB1 HADH BTG3 IL23A RPS27L PFKP CSTB WTAP MRPL13 HNRNPH1 LSM3 STAT6 TAF15 ATG3 MACROH2A1 CSNK2B CUTA RCC2 TPI1 ATP5PD BTG2 ANXA2 CYC1 POLR2L SRSF7 GTF2F1 SRI PRDX6 COPS6 GNB1 HMGN2 DYNLL1 PPP4C SPIB ATP5MC1 ATP5F1C BASP1 CKS2 IDH3G TMCO1 RELB HCK GSTO1 FGFR1OP2 MICOS10 DBI ABHD3 RALBP1 RAB8A JUNB HNRNPA1L2 RNASEH2B PDE4B ACP1 ATP5IF1 MAP7D1 NOP56 TYMS PNPLA8 PELI1 RAD23A COX8A CMC1 PAICS NT5C NDUFA13 COPE STIP1 MAZ TIFA ARHGAP24 PSMA7 MRPL23 RBM8A COPS9 GNB2 MVP CIAO2B HP1BP3 PSMB9 LAT2 MRPL22 ITGB3BP CDK2AP2 VIM RNMT TRA2B ARPC4 RBX1 OSER1 TXN PRPSAP1 NDUFAF8 MCM7 NDUFAF3 VMP1 POMP EHD1 SARNP MRPL28 EPCAM FH TMEM14C LPXN SYNGR2 NDUFB2 MIF TUBA1C PRPS2 MTCH1 LIMD2 OSGEP PIH1D1 POLR2J GMFG YWHAB NAA38 POLD1 ST13 MYBL2 CTSH NFATC2IP DRAP1 ARHGDIA MRPL14 TPM4 HNRNPU RTN4 COA8 MRPL16 GNAI2 COX6C PSMA5 OS9 PSMD2 COX14 MRPS6 SRSF1 RFC4 UXT DCLRE1C SPINT2 MRPL18 FAM133B PGP SERPINE2 SEC13 HNRNPF MPC1 ATP23 SFPQ ANP32B ADI1 PPP1CA SMC2 BANK1 CCT8 NUDT5 CDK4 ACYP1 RBM39 HPRT1 HMGB2 HDAC1 FRG1 CCT6A DCTN3 NDUFB6 PIN4 EIF1B SH3GLB2 EWSR1 TIAL1 RPA2 MIB2 LASP1 SELENOK H2AX MRPL51 GGH MRPL42 MRPS35 PLP2 HNRNPA3 NDUFA2 CLPP NHERF1 ATP5MK PSMC1 PPIA BIRC3 LMAN2 LSR LSM5 KMT2E POLR2I VPS29 ZNF331 CSRP1 SH3BP5 LAMTOR2 IFI27L2 NUTF2 CLEC2B NME1 GTF2A2 FCRLA ETFA MRPS34 CHCHD10 POLR3K PTP4A1 BCL7A COXFA4 SPCS2 SRRT PSMD1 NASP GDI2 PSMB6 TACC3 TPM3 GCHFR APOBEC3G CDK2 SELENOH PCMT1 UQCRC1 AK2 RRP7A CCT7 MRPS18C RNF5 TRPM4 IL32 DNPH1 SCCPDH CDCA7 VOPP1 NDUFA12 ACTL6A KCNK9 MRPL52 ELAVL1 RECQL CYB561A3 CALM3 SBDS CCDC85A PTTG1 RBM3 RAD21 FN3KRP GET3 MIEN1 PLAC8 GPR160 ST14 FAM111A AKR1A1 SLC25A3 RDX PSMD8 RANBP1 AEN HSD17B10 PARK7 NDUFA8 FCRL3 RCN2 UTP11 CISD2 VDAC1 MCUR1 CDC25B VRK1 ATF5 ANP32A DNAJC9 TSPAN31 PSMB2 APRT RPN2 ELF2 MZT2B TCP1 CCDC167 MTCH2 IMMP1L KPNB1 PBRM1 AARS1 OCA2 SSBP1 FKBP4 PDCD5 NUDT21 CARHSP1 TUBA1A PIM2 CYTIP RBBP7 S100A11 CCT3 EBP CNOT1 SRSF4 RPL26L1 PSMG2 YPEL5 UBE2S NDUFB11 FKBP3 MDH1 SNRPD3 TK1 ATP5PF GRHPR PKM HINT2 TALDO1 ILK RBM42 UBE2D2 COX7B SNRPF BLOC1S1 CAPG GTF2I MPC2 NFKBIA SRSF10 RUVBL1 PRMT1 TRAPPC1 SOD1 TIMELESS CTSZ SH3TC1 ENSA BAD SYF2 PLCH2 RNASEH2C SNRNP40 COX6A1 USP1 HSPB1 TMSB15B ZNF428 CACYBP CANX SYNE2 MRPS10 CYB5B GNG5 UBALD2 DYNLRB1 DPY30 TXNDC17 DYNLT2B MAP2K2 CKS1B TECR FEN1 CBFB PDLIM1 CHMP1A RAC2 GGCT BRD7 DAZAP1 ATXN2L PPM1G FIBP ANAPC16 PPIH PLEK RBBP6 ALDOA PRDX2 ANXA5 YWHAE PRDX1 UBE2T NRM NDUFS5 SAT1 FAM43A HELLS CENPH PDZD11 NENF CRIP1 METTL9 NCF1 TMEM126B PSMB8 NDUFV1 ATP5F1B CCT2 PSMC5 RNF187 SLC25A5 ERH RHEX SNRNP70 TPRKB HLA-DQB1 ARF5 ZDHHC12 TXNIP SNRPB2 BCL2L11 RHOH CHPT1 EMC4 ARL6IP6 RBM38 GPAA1 TFDP1 GUSB CHAF1A VAMP2 CCR7 PRDX5 ARPC5L EGR1 ZNF706 PTPN6 PGK1 NEK8 TRMT112 ACTR3 NDUFS8 PRPF31 RIC8A TTF2 PFDN2 CD320 PIGX ZWINT EEF1G ENO1 SHMT2 RNASEH2A HACD3 SNRPE BCAP31 CCDC14 PTOV1 SNF8 RHOA PMAIP1 UBE2E3 TMEM160 COPZ1 FABP5 PRELID1 SRSF2 ARHGDIB AIP POLR2G CAPZB XRCC5 UQCC2 NUDC SMIM14 EIF3I CBX5 LSM2 HMGA1 LAPTM5 JUN PRDX3 TTF1 GLRX3 STK4 MYC SARAF CDC123 SRP9 LSM4 PRDX4 PSIP1 PSMD3 PPP1R7 COMMD7 SLC3A2 SRRM1 HSP90AA1 DHRS7 OPTN MT-ND4L ATXN10 MGST3 CENPM TXNL4A BUD31 SUB1 MYL12A HCST RHEB DUT MAD2L1 CYTH2 AMD1 LDHA DCTN2 EIF4H NARF LCK CD82 TWF2 HBB EIF2S1 ITGB1BP1 ARPC1B BIRC5 PDAP1 OLA1 ZNF90 POLE4 ESD RAN RFC2 ATP6V0D1 ZNHIT3 HSP90B1 SNRPG BCL2L12 LY86 TUFM HNRNPR ATOX1 ARMH1 IRAG2 S100A6 CD164 HLA-DPB1 ELOB MRPS14 RAB11A VPREB3 EML4 DCK NAGK HSBP1 TIMM8B HNRNPA0 XRCC6 NICOL1 MRPL37 MRPS21 ARL6IP4 SNRNP25 CHMP2A TMEM14B H1-10 CLIC4 PRPF19 UNG MRPL41 PDIA6 PRKRA UNC93B1 DHFR HMGB3 RALA UQCRC2 TXN2 UCHL1 UBE2A HAT1 ELOC EIF5AL1 TMEM258 PA2G4 GPSM3 SEC61G ILF2 PCBD1 CD83 KRTCAP2 POLR2F CUEDC2 ORMDL2 COX6B1 TMEM126A HMG20B EIF2S2 PTBP1 RNF126 BSG NCKAP1L LDHB KPNA2 SSRP1 UQCRH PSMB10 GTF3C6 APEX1 OCIAD2 SNRPD1 MARCKS CEP57 ATP5PB MAGOH TMEM109 DCTPP1 MED30 RBMX ADAR JPT1 ARPC3 EPC1 PGD PSMC2 TKT PRPF6 CERS2 NDUFA1 LSM6 MCM3 MITD1 MRPS15 HMGXB4 AURKAIP1 TUBB NR4A2 RGS2 SF3A3 ATP5MF MRPL43 RAD23B ODC1 RGS10 KLHL24 NEDD8 TIMM13 COMMD3 IFI16 GLRX5 LCP1 MZT2A NAXE CALR

Column: 41467_2021_22872_MOESM9_ESM.xlsx-Pt-V-Supplementary_Table_6_SC3_cluster_featured_markers_of_patient_V
Caption: control (Fig. 5f, top) and significantly extended mouse survival (Fig. 5f, bottom, Supplementary Data **6**)  Supplementary Data 6
Genes (429): NDUFA13 TPM3 RORA SARAF RNASET2 ATP5PB H1-4 PSMA7 RNMT PSMB8 CYRIA GPSM3 EVL H1-10 ELOB NDUFB4 YBX3 DBNL CXCR4 ARL6IP5 ERP29 GNG11 ATP6V1G1 S100A6 AIM2 BAX DNPH1 EIF4A1 ARPC3 PTP4A1 VAMP2 KRAS ELF1 FCRLA AEN BBC3 SFPQ SF3B6 EVI2B FCMR ZFP36L2 ACP5 CSNK1D TAGLN2 CIRBP SLC25A33 PMAIP1 ATP5F1B MICOS10 ERH PSAP CNOT1 MRPS6 MCM5 PKM CYRIB TRMT112 SOD1 ATP5F1A CD79B TNFRSF13B ARPC4 RTN4 RNASE6 UBE2D2 COX6B1 S100A10 CD69 RIPOR2 TACC1 TALDO1 SF1 ARPC1B TMEM230 PRPF40A DUSP1 FAM133B LRRFIP1 CYCS RHOA GRN HSPE1 ZNF706 ITGB7 COTL1 UBALD2 TNFAIP8 ZNF791 ALDOA GAPDH PLD4 NIPA2 PTGES3 H4C3 CCND3 ISCU UBB ANXA11 SRSF7 HES1 SUMO2 HLA-DMA CAP1 RGS2 STK4 NDUFC2 ARPP19 DUT CSK CSNK2B ATP5MJ CAPZB TSTD1 HMGB1 COX7A2 TXNIP ETF1 GMFG HLA-DMB MYL12A PSMA4 ECH1 TBC1D10C CAPG TCOF1 IRF7 BLOC1S1 LILRA4 BIN1 RAP1B NFKBID NR4A1 RO60 BCAS2 VPREB3 OAZ1 MDM4 PSME1 MRPS34 LITAF POLR1F ARHGDIB CCNL1 JUN PNRC1 CD53 NOP58 PRELID1 HLA-DQA1 POU2AF1 CLMB NCF1 LAMTOR5 PRR13 C19orf53 COX5A RPS27L CD1C SNX9 LSM2 ITFG1 DNAJB1 PPP1R14A UBE2L6 FOS PGK1 PIM3 SON SAT1 IRF1 TMEM59 SP110 VIM CORO1A COX5B EIF3E CCDC50 ACTG1 NACA2 OAS1 WDR43 SHMT2 CD44 MYL12B TRA2B PFN1 LY9 ANAPC16 SRSF10 EIF3I SNRPB CDS2 CKS2 CXXC5 NXPH4 CHMP1B ODC1 ALOX5 PRNP PTPRCAP ATP6V0E1 ATF4 NOP10 CHPT1 SUMO3 EZR HSPA8 RCSD1 EIF3L LIMD2 CALM2 SRP9 OST4 BRK1 PSMB9 NDUFB5 CYB561A3 TSC22D3 ARPC5 ANXA2 KLF2 RBM23 MPLKIP S100A4 YPEL5 NDUFB7 ARHGDIA NIBAN3 HNRNPA2B1 XRCC6 BTG3 ALOX5AP ARPC2 AP2S1 CD27 EMP3 FYTTD1 PNOC DAD1 YWHAB POU2F2 TOMM5 SMCHD1 ATP5F1C RHOB TRAF3IP3 PDCD6 FOSB EIF1B HMGN1 NFKBIA PTPN6 ZFP36L1 GDI2 COXFA4 YBX1 JUNB APOBEC3G HNRNPA0 CCDC12 WTAP COX7B SNX2 P2RX5 IFT57 KLF4 APOBEC3C IFI16 POLR2L EML4 DDIT3 CTSH CLIC1 RBM39 APEX1 SNN PELI1 SH3BGRL FCRL2 CDKN1A C1orf162 DHX36 TUBA1B NDUFB11 ENO1 CD48 DNAJA1 LSP1 SYK PPP1CA TRABD RAC2 RSRC2 COX6C HNRNPF U2AF1 SNRPD2 SBDS CSRNP1 DDX21 LAPTM5 CD40 NEDD8 RPS17 NR3C1 JUND ZFP36 ATP5MF KMT2E ANXA6 REL EIF5AL1 PYCARD NDUFA11 AHNAK BTG2 SELENOH POLD4 DNAJB6 ZNF331 HSP90AA1 KIAA0040 FCGR2B NDUFB2 ACTR3 SRSF11 BCL2L11 BANK1 SUB1 NDUFV2 UQCR10 RBX1 USP16 GPX1 MYC UCP2 SKP1 CNN2 PSME2 ITGB1 LY86 KLF6 HCLS1 CCND1 IER2 RBM38 PARP1 SPIB CD19 UBL5 EIF5A RASGRP2 ARHGAP24 HERPUD1 DMAC1 TRAPPC6A STMN1 PCBP1 CSTB WDR74 LUC7L3 VAMP8 FKBP1A HLA-DQA2 SNX3 STX7 S100A9 BAZ2A CHD1 PHACTR1 PRR7 ZC3H15 ARID5A YWHAH ID3 PLAC8 PARK7 S100A11 IFITM2 PPP1R15A PSMB1 GTF3A ISG20 SNU13 STK17B UBE2I CAT SP100 ITM2C S1PR4 CD70 TUBB SIT1 RHOH ARL4A PSMB3 ZNF90 ATP5MG ATP5IF1 NR4A2 CD83 ATP5MC1 EIF5B SMIM14 IFNGR2 RNF145 ZBTB43 PDLIM1 LYZ APRT PYURF RBM3 FMNL1 WDR1 TMEM109 ATP5MC3 CTSS UBE2D3 RALGPS2 QRSL1 SRP14 ICOSLG SNRPA1 MX1 STRAP TCF25 RSL24D1 DYNLL1 SELENOK

Column: 41467_2021_22872_MOESM8_ESM.xlsx-Supplementary_Table_5-Unnamed_17
Caption: cells from the B4B subpopulation (Fig. 4e, Supplementary Fig. 9a, b left; Supplementary Data **5**)  Supplementary Data 5
Genes (74): TBC1D23 UNC13C RYR1 VPS72 SH3TC2 IFT172 ZNF577 PLEKHG2 CELSR1 ZNF337 NME6 SLC26A9 TAGAP IGLL5 RFC1 STXBP5L RHBDF1 FUT3 SLITRK5 SMARCAD1 GALNT18 CCNT1 DET1 NLRP8 DCLRE1A KRT24 ZNF135 SACK1B NLRP9 RAD50 DNAH5 CNTNAP3B TTC28 APOA5 CYCS MPP2 TMEM132B CNTNAP3 ANKRD30A NF1 NOTCH2 TRIM4 EBF4 MEGF11 SCN2A RECQL5 ZNF197 MSRB2 NIM1K CD300A MAGI1 AR TP53 ALDH3A2 TTC21B CAD CLPS CCND1 AACS SLC1A4 MPDZ TSC22D4 NLRP3 DENND4B RTL1 ERLIN2 SLC6A15 GLI3 SIN3A OCSTAMP BEST3 GULP1 PPFIA2 FBXO28

Column: 41467_2021_22872_MOESM6_ESM.xlsx-Supplementary_Table_3-Supplementary_Data_3_Differentially_expressed_genes_B4_vs_all_other_tumors_mapped_to_chromosome_17q
Caption: peaks were observed following ibrutinib treatment at days 2 (V2), 10 (V2.5), and 22 (V**3**)  Supplementary Data 3
Genes (53): NARF CYBC1 SUMO2 AATF MRPL58 CCR7 MRPS7 ATP5MC1 LGALS3BP P4HB ARL16 SYNGR2 NME1 GRN PSMC5 CBX1 ANAPC11 PSMD3 PRPSAP1 TRAF4 LASP1 CCL3 ARHGDIA ATP5PD SMARCE1 ACTG1 VMP1 RPL19 BIRC5 KPNB1 JPT1 EIF4A3 MRPL12 PSMB3 GPS1 ERAL1 UTP18 SEPTIN9 SNF8 TK1 NME1-NME2 LIMD2 DCXR CD79B NFE2L1 KPNA2 DUS1L NEK8 NDUFAF8 SRSF2 MIEN1 UBALD2 TOP2A
